Paper: PMC10076577
Source: Rummagene, which extracts columns of genes from supplementary tables. Genes are given as human symbols even where the study used another organism, and not in the table's order.

Column: Table1.xlsx-Patients-ES_result_secondly_reclassified_result
Caption: Click here for additional data file
Genes (45): ACTB ANKRD11 ASXL1 BRAF BRD2 COL1A2 COL4A1 CREBBP CUX1 DLL1 DNAH11 EYA1 FGFR3 FLT4 GNB2 GREB1L GRIN2B GUSB HRAS IDS IGF1R KAT6B KAT7 KMT2D KMT2E L1CAM LINS1 LZTR1 MRPS22 MTOR NFIA NHS NIPBL NRAS PGM1 PPM1D PTPN11 SCYL2 SLC26A2 SMO SOS1 TBX3 TSEN54 TUBB ZNF148
